Paper: PMC12149502
Source: Rummagene, which extracts columns of genes from supplementary tables. Genes are given as human symbols even where the study used another organism, and not in the table's order.

Column: WRNA-16-e70016.nxml-TABLE_1-α1_Gene
Genes (9): CACNA1S, CACNA1F, CACNA1B, CACNA1C, CACNA1H, CACNA1E, CACNA1D, CACNA1G, CACNA1A

Column: WRNA-16-e70016.nxml-TABLE_3-Family
Genes (9): MBNL3, NOVA2, RBMY1A1, RBFOX3, MBNL1, MBNL2, PTBP3, PTBP2, RBFOX2

Column: WRNA-16-e70016.nxml-TABLE_3-Splicing_factor
Genes (5): MBNL1, PTBP1, RBM20, NOVA1, RBFOX1
